Paper: PMC7571286
Gene lists read by software from the paper's tables and supplementary files (Rummagene). Names were converted to human gene symbols, whatever the organism studied; row order is not kept.

Column: tvst-9-11-16_s004.xlsx-MaxQuant_-_SRF-Unnamed_209
Caption: Extended information on search results is found in **SI Table 3**  Supplement 4
Genes (204): A1BG, A2M, AFM, AGT, AHNAK, AHSG, ALB, ALDOC, AMBP, ANKRD2, APLP1, APLP2, APOA1, APOA2, APOA4, APOC1, APOC3, APOD, APOE, APOH, APP, ASAH1, ATP6AP1, AZGP1, B2M, B4GAT1, BASP1, BTD, C1QC, C1S, C2, C3, C4A, C4B, C7, C8A, C8G, C9, CA2, CADM1, CD14, CD44, CDHR1, CFB, CFH, CFHR1, CFI, CHI3L1, CHL1, CKB, CLEC3B, CLIC6, CLSTN1, CLU, CLUL1, CNDP1, CNTN1, COL18A1, COL6A1, COL9A3, CP, CPE, CPNE9, CPQ, CRTAC1, CRYAA, CRYAB, CRYBB2, CRYGS, CST3, CTSD, DKK3, DSC1, DSP, ECM1, EFEMP1, ENO1, ENO2, ENPP2, F12, F2, FAHD1, FAM3C, FBLN1, FCGBP, FGA, FGB, FGG, FN1, FSTL1, FSTL5, GAPDH, GC, GNAT1, GNGT1, GNS, GPX3, GSN, HBA1, HBB, HBD, HEATR3, HPX, HRG, IGFBP6, IGFBP7, IGL, IMPG1, IMPG2, IRF7, ITIH1, ITIH2, ITIH4, JCHAIN, KNG1, KRT1, KRT10, KRT14, KRT16, KRT2, KRT5, KRT6A, KRT9, LCN1, LDHA, LGALS3BP, LRG1, LRP2, LTBP2, LUM, LYZ, MYOC, NCAM1, NPC2, NUCB1, OAF, OPTC, ORM1, ORM2, PCSK1N, PDE6A, PDE6B, PGK1, PGLYRP2, PHOX2B, PIP, PKM, PLG, PLTP, PRDX1, PRDX2, PROS1, PRPH2, PSAP, PTGDS, PTMS, RBP3, RBP4, RCVRN, RHO, RLBP1, ROM1, RTBDN, S100A9, SAA4, SAG, SBSN, SCG3, SDCBP, SEMA7A, SERPINA1, SERPINA3, SERPINA4, SERPINA5, SERPINA6, SERPINA7, SERPINC1, SERPIND1, SERPINF1, SERPINF2, SERPING1, SERPINI1, SOD3, SPARCL1, SPATA31H1, SPICE1, SPOCK1, SPON1, SPP1, TF, TGFBI, TIMP1, TMEM198, TMSB4X, TPI1, TPP1, TTR, VASN, VIM, VTN, WHAMM, WIF1, YIPF3, YWHAZ

Column: tvst-9-11-16_s004.xlsx-MaxQuant_-_Vitreous-Unnamed_177
Caption: Extended information on search results is found in **SI Table 3**  Supplement 4
Genes (684): A1BG, A2M, AARS1, ABHD14B, ACO1, ACP1, ACTBL2, ADD1, ADH5, AFM, AGL, AGT, AHCY, AHSG, AIFM1, AIPL1, AK1, AKAP12, AKR1A1, AKR1B1, AKR7A2, ALB, ALDH1A1, ALDH1L1, ALDH3A2, ALDH7A1, ALDH9A1, ALDOA, ALDOC, ALYREF, AMBP, ANKRD2, ANP32A, ANP32E, ANXA1, ANXA5, ANXA6, AP2A1, AP2A2, APEX1, APLP1, APLP2, APOA1, APOA2, APOA4, APOC3, APOD, APOE, APOH, APP, APRT, ARF4, ARF5, ARHGDIA, ARL3, ARL6IP5, ARPC4, ARR3, ARRB1, ASS1, ATP1A1, ATP1A3, ATP1B2, ATP5F1A, ATP5F1B, ATP5F1D, ATP5PB, ATP5PO, ATP6AP1, ATP6V1A, ATP6V1B2, ATP6V1E1, AZGP1, B2M, B4GAT1, BASP1, BCAP31, BCLAF3, BDH2, BFSP1, BFSP2, BLVRB, BTD, C1S, C2, C3, C4A, C4B, C5, C7, C8G, C9, CA1, CA2, CA3, CACYBP, CADM1, CADM2, CALB1, CALB2, CALR, CAND1, CANX, CAP1, CAPG, CAPS, CAPZA2, CAPZB, CARHSP1, CBR1, CCT2, CCT3, CCT4, CCT5, CCT6A, CCT7, CCT8, CD14, CD44, CD59, CDC37, CDC42, CFB, CFD, CFH, CFHR1, CFI, CFL1, CHGA, CHMP1B, CIRBP, CKB, CLEC3B, CLIC4, CLIC6, CLSTN1, CLTB, CLTC, CLU, CNDP2, CNN3, CNP, COL2A1, COL9A3, COPB1, COTL1, COX7A2, CP, CPE, CRABP1, CRMP1, CRP, CRTAC1, CRYAA, CRYAB, CRYBA1, CRYBA2, CRYBA4, CRYBB1, CRYBB2, CRYBB3, CRYGS, CRYL1, CRYM, CRYZ, CS, CSE1L, CSRP2, CST3, CSTB, CTSB, CTSD, CUTA, CUTC, CYCS, DARS1, DBI, DCLK1, DCPS, DCTN1, DCTN2, DCXR, DDAH1, DDAH2, DENND4A, DHX15, DHX9, DIABLO, DKK3, DLG1, DNAH3, DNAJA2, DNM1, DNM1L, DPYSL2, DPYSL3, DPYSL4, DPYSL5, DSTN, DYNC1H1, EEF1B2, EEF1D, EEF1G, EEF2, EFEMP1, EIF4A3, EIF4H, ELAVL1, ELOA2, ENO1, ENO2, ENPP2, EPB41L2, EPHA2, EPHX2, EPRS1, ERAP2, ERP29, ESD, F2, FABP3, FABP4, FABP5, FABP7, FAM169A, FAM3C, FARSA, FARSB, FBLN1, FBXL3, FCGBP, FGA, FGB, FGG, FHL1, FIS1, FKBP1A, FKBP3, FKBP4, FLNA, FN1, FRZB, FSCN1, FUBP1, FUS, G6PD, GANAB, GAP43, GAPDH, GBF1, GC, GDI1, GDI2, GET3, GFAP, GLO1, GLOD4, GLRX3, GLUL, GNAO1, GNAT1, GNB3, GNG5, GNGT1, GNPDA1, GOLM2, GOT1, GOT2, GPI, GPS1, GPX3, GSN, GSR, GSS, GSTM2, GSTM3, GSTO1, GSTP1, GUK1, GYG1, H1-0, H1-10, H1-2, H4C1, HAGH, HBA1, HBB, HBD, HDDC3, HDGF, HDGFL3, HINT1, HK1, HMGB2, HMGN1, HNRNPA2B1, HNRNPA3, HNRNPD, HNRNPF, HNRNPK, HNRNPL, HNRNPM, HNRNPR, HNRNPU, HP1BP3, HPRT1, HPX, HRG, HSP90AA1, HSP90AB1, HSP90B1, HSPA12A, HSPA4, HSPA5, HSPA8, HSPA9, HSPB1, HSPB6, HSPD1, HSPE1, IDH1, IGFBP2, IGFBP6, IGFBP7, IGL, IGLL1, ILF2, ILF3, IMMT, IMPA1, IMPG1, IMPG2, INA, INF2, IPO5, ITIH1, ITIH2, ITIH3, ITIH4, ITM2B, ITPR3, JCHAIN, KDSR, KHDRBS1, KHSRP, KMT2B, KNG1, KPNB1, KRT1, KRT9, KSR1, KTN1, LANCL1, LAP3, LASP1, LBP, LCN1, LDHA, LDHB, LGALS1, LGALS3, LGALSL, LMNA, LMNB2, LMO1, LRG1, LSAMP, LSM3, LTA4H, LUM, LYZ, MACROH2A1, MAP1B, MAP2, MAP4, MAP6, MAPK1, MAPK3, MAPT, MARCKS, MB, MBP, MDH1, MDH2, ME1, MIF, MSN, MT3, MXRA7, MYH10, MYH9, MYO6, MYOC, NAE1, NAP1L4, NAPA, NAPB, NARS1, NAXE, NCAM1, NDRG1, NDUFA5, NES, NFASC, NGFR, NME1, NONO, NPC2, NPEPPS, NPM1, NRCAM, NSF, NUCB1, NUCKS1, NUCLEOLIN, NUDC, NUTF2, OAF, OLA1, OMG, OPTC, ORM1, ORM2, OTUB1, OXCT1, P4HB, PA2G4, PACSIN1, PAFAH1B2, PAFAH1B3, PALM, PARK7, PCBP1, PCBP2, PCBP3, PCMT1, PCNP, PCP4, PCSK1N, PDC, PDCD5, PDE6A, PDE6B, PDHA1, PDIA3, PDIA6, PDXK, PDXP, PEA15, PEBP1, PFKL, PFKM, PFKP, PFN1, PFN2, PGAM1, PGD, PGK1, PGLS, PGLYRP2, PGM1, PGM2, PHGDH, PHPT1, PKM, PLEC, PLG, PLIN3, PLTP, PLXDC2, PNP, PPA1, PPIA, PPIB, PPP1R7, PPP2R1A, PRDX1, PRDX2, PRDX5, PRDX6, PRKAR2A, PRKCSH, PRKDC, PRPF19, PSAP, PSIP1, PSMA1, PSMA3, PSMA4, PSMA5, PSMA6, PSMB1, PSMB2, PSMB4, PSMB5, PSMB6, PSMC3, PSMC5, PSMD10, PSMD11, PSMD13, PSMD2, PSME1, PSPC1, PTGDS, PTGR1, PTMA, PTMS, PTPA, PURA, PYGB, PYGL, QDPR, QSER1, RAB10, RAB1B, RAB3A, RACK1, RAD23B, RAN, RARRES2, RBP1, RBP3, RBP4, RCN1, RCVRN, RGR, RHO, RLBP1, RNASE1, RNH1, RO60, RPIA, RPL19, RPL23, RPL5, RPL6, RPL8, RPLP2, RPS10, RPS16, RPS18, RPS19, RPS21, RPS28, RPS3, RPS3A, RPS7, RPSA, RS1, RTBDN, RTCA, RTCB, RTN4, S100A4, S100A6, S100B, SAA1, SAA2, SAA4, SAE1, SAG, SBDS, SCG3, SCRN1, SDF4, SEC14L2, SELENBP1, SEMA7A, SERPINA1, SERPINA3, SERPINA5, SERPINA6, SERPINA7, SERPINB1, SERPINB6, SERPINB9, SERPINC1, SERPINF1, SERPINF2, SERPING1, SERPINI1, SF3A3, SF3B1, SFN, SFPQ, SH3BGRL, SH3BGRL3, SH3GL2, SHMT1, SKP1, SLC1A3, SLC25A11, SLC25A3, SLC25A6, SLC2A1, SLIT1, SNCB, SNCG, SNRPD1, SNRPD2, SNRPD3, SNRPE, SOD1, SOD3, SORD, SPAG9, SPARCL1, SPON1, SPP1, SPTAN1, SPTBN1, SRI, SRP14, SRSF1, SRSF3, SSB, STARD13, STIP1, STMN1, STMN2, STN1, STXBP1, SULF2, SYNM, TAGLN, TAGLN2, TALDO1, TARDBP, TARS1, TBCA, TBCB, TCP1, TF, TKT, TMPO, TMSB10, TMSB4X, TOGARAM2, TPI1, TPP1, TPPP, TPPP3, TSPAN14, TTN, TTR, TUBA1B, TUBA4A, TUBB, TUBB2A, TUBB2B, TUBB3, TUBB4A, TUBB4B, TUFM, TWNK, TXN, UBA1, UBE2L3, UBE2M, UCHL1, UQCRC1, UQCRC2, VASN, VAT1L, VCAN, VCP, VDAC1, VGF, VIM, VPS13A, VTN, WARS1, WDR1, WIF1, XPO1, XRCC5, XRCC6, YWHAB, YWHAE, YWHAG, YWHAH, YWHAQ, YWHAZ
